Paper: PMC7958494
Gene lists read by software from the paper's tables and supplementary files (Rummagene). Names were converted to human gene symbols, whatever the organism studied; row order is not kept.

Column: v1.xml-Table_1-M_Ts_Pt
Genes (20): PDCD4 JAG1 GLCCI1 CNTFR MTAP PELI1 RECK STAT3 KRIT1 CCL1 SOX5 PITX2 SOX6 STAG2 SOX2 TIAM1 PCBP2 PCBP1 ZNF704 KCNA1

Column: v1.xml-Table_1-M_Ts
Genes (17): CNOT6 TAB3 PSRC1 RP2 THRB TGFBR2 KCNA3 BRD1 LEMD3 NFIB RHOB ITGB8 PIK3R1 PLAG1 MRPL9 CHD7 SATB1

Column: v1.xml-Table_1-Unnamed_3
Genes (20): UBE2K DAZL BCL2 FCHO2 ASPN ARHGAP24 GOLM2 EPHA4 ABCD2 GLIS2 ELF2 CASKIN1 CREBL2 DLX2 FAM107B FASLG CBX4 ACBD5 ACVR2A CPEB3

Column: v1.xml-Table_1-Ts_Pt
Genes (20): MATN2 MATR3 MBNL1 NTF3 MPRIP RNF111 KMT5A SRSF3 PLEKHA1 RMND5A MSX1 GLYR1 RAB6A POM121 SEMA3A PRP4K IL12A MRPL49 RSBN1 PPP1R3A

Column: v1.xml-Table_1-Unnamed_5
Genes (19): PTGR3 ZNF654 SMARCD1 YAP1 XKR6 SPRY1 TRPM7 TAGAP SOX7 SMAD7 TNRC6B UBE2D3 YOD1 STK40 TRIM33 SLC7A6 TIMP3 TAF5 ZNF367
